Paper: PMC2732984
Source: Rummagene, which extracts columns of genes from supplementary tables. Genes are given as human symbols even where the study used another organism, and not in the table's order.

Column: v2.xml-Table_2-Gene_region; v2.xml-Table_4-Gene_Region; v2.xml-Table_5-Gene_Region
Genes (13): ADAMTS9 CDKAL1 FTO HNF1B IGF2BP2 JAZF1 KCNJ11 NOTCH2 PPARG SLC30A8 TCF7L2 THADA WFS1

Column: v2.xml-Table_3-Gene_region
Genes (7): CDKAL1 FTO HNF1B IGF2BP2 JAZF1 NOTCH2 TCF7L2
